Gene lists read by software from the paper's tables and supplementary files (Rummagene). Names were converted to human gene symbols, whatever the organism studied; row order is not kept.

Genes (16): ABHD17C, ADAM23, AGA, ANPEP, CASP1, CPQ, GFPT2, HTRA2, KLK1, KLK7, LACTB, MMP14, PRCP, PRSS23, PRSS3, USP9X
Column: Table_1.docx-0-Gene_Name
Caption: (ADAM) and a disintegrin and metalloproteinase with thrombospondin motifs (ADAMT; López-Otín and Bond, 2008; **Supplementary Figure S1A**)  Click here for additional data file

Paper: PMC7424165
